Paper: PMC9926571
Source: Rummagene, which extracts columns of genes from supplementary tables. Genes are given as human symbols even where the study used another organism, and not in the table's order.

Column: 13148_2023_Article_1435.nxml--Unnamed_10
Caption: In the TCGA cohort, multiple CpGs were significant across BC subtypes; specifically, 2 CpGs (cg06**5**)  TCGA: Differentially DNA-methylated CpGs in IR significantly associated with primary invasive BC tissues, overall and stratified by BC molecular subtypeSH3BP4PRKRAPORTRRAPMMP16CALHM1GAS2L3ACLYRARACPSF4LNKPD1TYK2ABCG1
Genes (13): RARA, GAS2L3, SH3BP4, MMP16, CALHM1, NKPD1, CPSF4L, POR, ABCG1, TYK2, ACLY, TRRAP, PRKRA
